Paper: PMC11306101
Gene lists read by software from the paper's tables and supplementary files (Rummagene). Names were converted to human gene symbols, whatever the organism studied; row order is not kept.

Column: 41586_2024_7745_MOESM1_ESM.pdf-0-Gene
Genes (38): ABCA1 APC2 ATL3 ATXN3 BLM CCDC73 CRYZL1 DENND4A DEPTOR FADS6 GABRR1 GPR50 HCFC1 IFT81 IMP3 KCNN3 KLHL33 MAGEB4 MAMDC4 MROH8 NOL8 OR13C8 P2RX4 PALM PITRM1 PLXNB3 PRMT2 RBM11 RGMA RNF126 SLCO1B3 SPTAN1 SRPX2 TBC1D13 TLN2 TMEFF1 TOP6BL ZNF717
